Gene lists read by software from the paper's tables and supplementary files (Rummagene). Names were converted to human gene symbols, whatever the organism studied; row order is not kept.

Genes (788): GNPDA1, SYDE1, RPL8, EID2, FLRT2, PTOV1, HSD3B7, ZNF787, TEAD4, NHSL3, CCT4, TXNRD2, KATNBL1, FUBP1, ORC4, BMI1, ARPC5, PPP3CA, TENT5B, EIF2B2, RPL4, HINT1, ALDH9A1, LAGE3, ECHS1, FAM162B, ZSWIM7, MRPL14, PIGY, POLR1F, TFAM, PGAM5, SHMT1, MTHFS, LRRC41, MZT2B, PABPC3, HMOX1, ATP5MC2, THEM6, HPRT1, MRPS12, CA5B, DRG1, ANAPC11, NARS2, OBSL1, RPS27, RPL18A, UBE2D1, ANTKMT, DIAPH1, RPL13, GALT, GTF2A2, PSMG1, KHDRBS3, FSCN3, EVA1B, OAZ1, SMAD9, ZDHHC13, EIF1, PITHD1, DPM2, RACK1, RPS16, RPS10, AIMP2, HGS, NUP58, AGAP3, NR2C2AP, TRAPPC5, CRADD, DCUN1D5, ZC2HC1A, BRD4, CCT2, FAM174C, CATSPER1, ID2, IMP3, CCT3, HYI, ZNF443, PDXP, GGH, ZNF300, AARS1, MCRIP2, EIPR1, DCUN1D4, DDX39A, SUN1, SOAT1, MARCKS, RHOBTB3, ENDOG, ANXA3, EZR, ARF5, SRBD1, RAB4A, COQ3, GPX1, RPL17-C18orf32, TRMU, ERH, MAP7D1, BAIAP2, FOXD1, SPRED1, NDUFB2, POLR2F, RPL37A, ERAL1, TPST2, KGD4, UBA52, RPS26, SLC37A4, TAF10, C1QBP, HSF1, AASS, NDUFB9, ILKAP, NTMT1, TBCB, GPN1, MTMR6, SLC39A10, RAB34, UBE2G1, RPS23, ISCA2, SNRPE, FDX1, SNRPC, TMEM237, CCNC, INPP5K, C1orf122, TSPO, PLCD3, ID1, DEF8, RNF2, UCP2, IRAK1, POP4, PRDX1, PEX6, BROX, RPL6, PPP1R35, SMYD2, HDHD3, AJUBA, TIMM50, RPL29, CNBP, RPS3, ARPC5L, C15orf61, IER5, EIF1AX, ATF4, TSN, RPL31, NIP7, NUDCD2, TMEM223, EIF3I, STRADB, RPS27A, LONRF1, TSC22D2, CHPT1, MCM6, CCDC85B, VEGFB, RPL13A, ECHDC1, VSIG10, DDX56, UXT, SCARF2, SNRPD2, SNX15, PRR16, SLX9, RPSA, RPL35, CAMK2D, EMC8, HDAC7, SLC16A7, EIF2B1, PPT1, TCP1, UBQLN2, BOLA1, GOT1, TRIM28, PDCD2, CSK, CIB1, NACA, GPD2, TRMT1, MRPS16, MAP6D1, PCBP2, COX8A, IDH3A, MRPS15, NDUFA2, HSF2, RIC8A, HNRNPLL, CHKA, MRPL47, AUP1, METTL5, TRUB1, RPL36, METAP1, ID3, MIEN1, ZNF90, CAMK1, MZT1, COX7C, SPR, ROMO1, CRYZ, RPL27A, RPS20, TMEM70, NEK7, GRWD1, ATP5PO, RPL3, RHOC, MRGPRF, TMEM9, FSCN1, PSMD10, PHB1, COPS9, ERBB3, TRMT112, TTLL12, RPL7A, PLEKHJ1, ASB1, CLPP, MRPS24, HARS2, AMD1, ODC1, CBFB, UPP1, FANCE, GLRX5, FADD, PABPC4, PIGH, ZDHHC20, MVK, PPP1R14B, RPS6, NR2F2, FOXRED2, CLTA, SVIP, DEDD, PSMD6, CLTCL1, MRPS26, DIS3L, MRPS23, RPS8, PRPF4, CDKN1B, RPA3, ARMC1, COX6B1, NEDD8, NLE1, RSL24D1, RBM42, C1orf21, CDK4, ARG2, BCAT2, UBE3D, DNAJC9, ZC3HC1, COMMD8, KIF17, MED6, MAIP1, HSPBAP1, AMMECR1, SNX5, TARDBP, UTP18, HSBP1L1, TRAM1L1, RPS2, PSMD3, LYSMD2, XPO6, S100A10, TUSC1, EIF3F, NIT1, HPS6, PRMT3, ANKRD13A, ZNF410, TIMM13, SLC25A3, CNOT11, CAVIN2, SRSF2, EBNA1BP2, RAP1A, RAD21, MRPL50, TRMT10A, CENPV, COX5A, RPL18, RPS4X, RPL14, STYXL1, DNPH1, LBR, CD320, NDUFV2, TOM1L1, PHF5A, EIF6, TPRA1, GBX2, RPL15, GMPR2, PSMA2, PYURF, GHITM, UQCRQ, RAB5IF, NADK2, ALDH3A2, ATP5MC3, COX5B, DCPH1, MICALL1, PHGDH, RPL17, FXN, YWHAE, DHRS13, NPM1, COX16, UMAD1, GET4, RPS28, HADH, FZD7, YWHAZ, RPS5, DCTPP1, COLGALT2, TIMM8A, AVEN, MAD2L2, RPLP2, SPHK1, LHX9, OXA1L, AKR7A2, DALRD3, SFMBT1, POLE4, TMEM126A, BUB3, GULP1, CCDC137, TSPAN12, EEF1A1, COPRS, UBXN6, POLR3G, RPS15, ARL16, PNPLA6, KITLG, IER3IP1, MTHFD2L, PPOX, CFL2, ZBTB38, ATP5F1D, SCRN2, TMEM209, SNX16, MRPL12, OSER1, C9orf40, JMJD4, MRPL41, EXOSC5, PRDX3, PTGES2, JPT1, FAU, GCAT, S100A16, KRT10, SLC7A11, FBXL3, POLR1E, ATG101, AGBL5, PEX16, KPNA2, WDR83OS, ARL5A, MYO5B, MPLKIP, MID1, METTL23, ARL6IP1, FASTKD4, MECR, CDCA7L, AP1M1, RPL10, WTIP, URGCP-MRPS24, CHCHD2, GMFB, RPS19, PXDC1, RITA1, RPL5, S100A13, METTL26, TMEM203, SLC7A1, COMMD7, TMEM138, MRPL22, BYSL, ABCE1, DVL1, BOK, ZCCHC8, PREB, NDUFA11, TRMT9B, DGUOK, RPS21, DGCR8, AXL, RPL21, UQCC2, ARF6, RNF138, TUBB6, NT5C3B, HSPB1, UMPS, GALE, RPL23, SCOC, HMGN4, PRPSAP1, STARD8, CEBPB, HACD1, CAAP1, SGPP1, CCNY, COX7A2, SYTL4, LPCAT4, IMPA1, HSPH1, UQCRHL, C2orf69, CLN3, RPS12, ECI1, CCDC85A, KTI12, EIF3E, TMSB10, RPL10A, H1-10, IFFO1, ZNRF2, ARHGEF18, NDUFAF3, NDUFS3, SNRPB, EID3, CORO1C, GKAP1, ST20-MTHFS, PSMD9, TES, RCN2, ATP5F1B, MBD3, MBNL1, RPL32, TDRP, IQCB1, RPLP0, STOML2, GEMIN7, RPS13, RPL11, GAS2L1, NDUFAB1, RPS6KA1, METTL13, SEH1L, GNG10, MRPL19, PAQR3, BTG3, ADK, DCK, ZNF598, AP3S1, MDFIC, RPL7, PPM1F, SLC25A24, FKBP4, EBPL, MSRB2, AP1AR, KNSTRN, NAA50, SMUG1, RPS14, FAM89A, SREBF1, NGDN, HYKK, MED21, CCDC85C, UNG, RPLP1, FCRLB, ARL6IP6, PKP4, COASY, MRPL21, GATB, INTS7, ATG5, AS3MT, DR1, PACSIN3, GABPA, IFTAP, HMBS, CCNI, SYNJ2BP-COX16, EMP1, TPGS2, NOP16, SH2D5, ELOB, SRP9, RPS19BP1, YARS1, RNFT2, PPP2CA, RPL41, RPL36AL, RRAS2, CRY1, GTF3C3, IPO11, LANCL1, YY1, CACYBP, EXOC5, RHEB, ORC2, NOPCHAP1, SCCPDH, TMEM200B, PTBP3, TBL1XR1, RHOA, VAPA, PM20D2, TSEN15, ATG4D, AASDHPPT, GLO1, FAM168B, SLC3A2, AP2S1, TGIF2-RAB5IF, PTDSS1, TMEM106B, BASP1, PKN3, RPL34, YIF1B, ALG14, TSPAN5, UQCRFS1, KHDC1, UPK3BL1, C1D, METTL25B, PPP1R42, COMT, MRPL24, TMEM106C, HSPD1, RRS1, SMAD4, SLC25A33, RPL9, NME2, SPHK2, SEPTIN10, RAC1, SLC75A1, PCMTD2, NXT2, UTRN, PET117, SLC25A1, NTHL1, GART, SDHAF3, POP5, LIN7C, LAMTOR5, FBLN7, EIF3L, ADSL, DNAJC25-GNG10, FAR1, SLC25A39, ATIC, PTS, IMMP1L, EVA1A, AAMP, SOX11, DLC1, ABCB10, PDXK, CD164, CDK9, SRSF9, GLRX2, FBXO17, DPY30, COX11, UBE2D2, BRI3, ELOVL5, UBE2A, TMEM147, NHLRC2, SCAI, FTSJ1, CPOX, ADGRG6, SF3B5, TSEN54, SHMT2, SLC1A5, KAT8, KRT18, PAFAH1B3, ETNK1, SURF1, SKP2, NUDT16L1, SURF2, RPS10-NUDT3, CCNQ, MGST1, RPS3A, FGF5, RRP15, CYREN, AP1S2, C17orf58, URB2, ANKRD28, SCAND1, RAP2C, NIT2, FTL, PIP4P2, RAB32, YARS2, COX6A1, PSMG2, SIRT6, CDAN1, CTNNB1, POLDIP2, HOXB2, TMEM256, CISD2, ZNF579, C8orf33, CLPB, GSTO1, RAN, SUCLA2, SLC25A5, NAXE, LAPTM4B, HMCES, HTRA2, VMA21, QKI, LRRC47, NAGPA, SLC27A4, LSM4, SERPINB1, IMP4, CRIPT, ZNF714, PPIF, RNF141, PTGES3, FIGN, CLPTM1L, CLTB, FAM131A, DKK1, RPL36A-HNRNPH2, LDHB, ZFAND6, GOT2, NNMT, ACER3, THAP1, TMEM65, C8orf88, MZT2A, CARHSP1, ASNSD1, CHAC2, KARS1, AGPAT5, SYPL1, SPTSSA, LRRC42, DCXR, FRMD5, RPS7, SMS, RPL36A, CHRAC1, JADE1, COPZ2, EIF4EBP1, HAUS2, PLRG1, FEM1A, RPUSD4, EIF4A3, MCUB, ACAT2
Column: 41467_2025_56929_MOESM7_ESM.xlsx-Table_4_GO_term_of_C3-Supplementary_Data_4_GO_term_analysis_of_cluster_3

Genes (505): SLC2A4RG, SCMH1, RAB8A, HS6ST1, PCOLCE, SKA2, SEPTIN9, TYMS, CXCL12, RUNX2, SDHA, NAGA, TGFB1I1, PHF2, HMMR, WDR82, BUB1B, ITGA4, PRR14, DNMT1, PPIL2, HYLS1, UBE2C, HNRNPUL1, PLD2, BRCA1, HMGN2, FLT3LG, CEP41, DOCK11, VAC14, CEP164, POLD3, PPP1R7, SMARCD3, DAZAP1, PLPPR4, ODF2, AAAS, PDLIM7, MKI67, COL7A1, PSMC5, TBCD, CC2D2A, ETV1, COG7, CNRIP1, ANXA11, UNKL, NUP62, MGME1, HNRNPH3, GLT8D2, FAM111A, SPA17, DROSHA, GNG2, EYA4, CCDC18, BNC2, TEF, ZFP36L2, MARCKSL1, TNS2, TJP2, PBK, TWIST1, TNFRSF11B, PRTFDC1, PTMS, WDR1, PSMB10, SHROOM2, CRELD2, S100A3, ACOX3, TOR3A, GLIPR2, B3GALT6, HNRNPA3, ATF5, RFLNB, SLC38A4, CIT, HNMT, SEMA3A, SPATA7, MEIS1, LRIG3, TUBGCP2, PITRM1, SETD1B, NASP, EXOSC10, E2F8, NEURL4, COLEC12, MCM4, MTHFD1, E2F7, RTTN, CDC25B, HSPA12A, UAP1L1, PAGR1, BAZ1B, GALM, PITPNM2, MTCL2, ENOSF1, HDGF, CHRM2, HNRNPH1, BIRC5, PRKDC, POLE3, PI4KA, DEPDC1, GTF3C2, SLF2, PRR12, G6PD, DHRS4, HNRNPR, FAH, MAGOHB, XRCC1, PCNX3, BUB1, ASPM, EP400, HNRNPM, EEPD1, NUMA1, NUP188, ANLN, TOX2, MESD, ME3, CAPN1, KIF18B, PAXIP1, FKBP3, MAT2A, ADGRA3, HAT1, NQO1, TOP2B, DBI, DCPS, HNRNPA2B1, MELK, PPARD, PSMC3IP, UBA1, SRSF6, CENPB, ORAI2, KIAA0586, PRC1, SPON2, PTGER2, APCDD1, GNG11, ISOC2, LARP7, DRAP1, FAM20C, SFPQ, CBR3, MTCL1, HMGA1, PFKL, TBL1X, DLX1, ADCY3, ILF2, ARMC9, MYOF, DPYSL3, HNRNPU, MPDU1, CHEK1, GGT5, CKS1B, HNRNPD, ASH2L, PTTG1, CDK11B, EXO1, KNL1, OLFML2A, CENPO, NCAPD2, HNRNPA1L3, STMN3, PRRT2, NOP58, ZDHHC6, HGF, PLCB3, SUMO2, CLSPN, TPX2, FLNA, AURKA, MAB21L2, TSHZ1, FOXM1, OXCT1, SAFB, LMNB2, MRPL15, NUCKS1, FAM111B, LDLR, TLE3, EVI2B, PARP1, CSPG4, CCNF, CPSF2, SRSF3, GPC1, RAVER1, CCDC71L, AMIGO3, MAVS, NFIX, UBTF, GPAA1, TYK2, ZBTB46, TFPI, SCARA3, FOSL1, PCNT, IGF2, ABHD17C, SMARCA4, KIF15, CENPE, BRPF1, PCNA, ASL, CHD3, SMARCE1, MYBL2, FUT8, HCFC1, ZC3H18, SAMM50, SRSF7, KEAP1, PDGFD, FANCI, MVP, HIPK2, CTSC, DLGAP5, TENT4A, GMPPB, NUDT1, DNAJC17, KIF14, TBC1D8, RIN1, OLFML3, TPM3, TRIOBP, MPHOSPH9, ZNF93, CTHRC1, SERPINH1, PSMB6, TXNDC5, GPX4, HSPA14, ARHGAP19, APOBEC3B, FBXO5, KIF4A, EIF2B3, TALDO1, MECOM, PCDH18, ALDH3B1, AKT1, SMC4, SELENBP1, PAICS, BRCA2, TBX2, ABHD2, LMNA, CDK1, CPAP, COLGALT1, PDAP1, BMAL2, NEMP1, PER1, ITGA8, SMC3, CCNE2, EXOC3, CEP55, AKR1C1, MAN1A1, HMGN1, FBLN1, GNPAT, TMEM109, COTL1, PGD, CDH6, NCAPG2, HFE, CENPF, CCDC14, DHFR, TCF3, CAPNS1, IFT122, NINJ1, SMC1A, PDE5A, FUS, SIX1, WBP11, COL18A1, SMC6, ASF1B, PLPP3, TNFRSF19, POLE2, BRD8, SF3A3, PRRX2, BRIP1, LYPD1, CFL1, NFE2L2, PLK1, INCENP, RASGRF2, PRR11, UBE2I, EML3, BCL3, LPAR1, TRAFD1, SLC25A29, PMF1-BGLAP, PPP5C, ILF3, TCOF1, URM1, RCC2, BAHCC1, KANK2, USP13, TACC3, HNRNPA1, GNB3, SUN2, SCLT1, LPAR3, NUSAP1, EFHD2, RBMX, TEAD2, ACO1, TPM4, PSMC3, CCNA2, PDGFRB, SF1, PSMD1, RRM2, ALDH2, EGR1, RANGAP1, ICMT, DECR1, COLEC10, SALL1, UBP1, MASTL, KIF20B, STIL, CABIN1, EMP3, HDAC1, ESCO2, LIG1, ATN1, POGLUT3, SHCBP1, ARHGAP11A, RNF157, TRA2A, RAB7B, SPAG7, ZNF618, CDCA5, CEP192, KIF2C, TUBG1, HMGB1, LIMD1, ZMIZ1, CDK15, DOT1L, DIAPH3, DLL4, MTA2, PRIM2, COL16A1, NMI, SYNE2, HMGA2, HP1BP3, PTMA, PFN1, HMGN3, CARM1, TPP2, ATP8B3, DIPK1A, SPAG5, ILK, KIF20A, EPHB4, HJURP, BCLAF1, PAK1, AHRR, ACTN4, USP5, KIF23, LMNB1, SH2B3, NDUFS6, WDR62, SIN3A, SYNJ2, MAZ, CNTROB, HNRNPAB, TOP2A, H3-3A, NTSR1, MPHOSPH6, RBM3, NCEH1, AK5, ELOVL2, NCAPG, DNM1, ALDH1A3, SART1, SLC43A1, DHX9, GLI3, RUVBL1, DCHS1, NONO, PRMT1, GTSE1, SNRNP70, NUF2, CREBBP, CLDN11, KHSRP, PATZ1, SRRT, NDC80, SRR, TENT5C, RPL22L1, ACAD9, PITX1, KIF11, RAD51, SKA3, SMIM10, PCLAF, ARHGEF17, TIA1, SOCS1, TRHDE, RGS12, MCM7, KCNS3, PTN, LRRCC1, MCM8, PPARG, PRMT2IP, IRF3, CKAP2L, MAML1, TMT1A
Column: 41467_2025_56929_MOESM7_ESM.xlsx-Table_4_GO_term_of_C3-Unnamed_1

Genes (938): SERPINE2, SLITRK6, PDZK1, SAMD9L, NAV1, GRIA1, NBAS, THOC2, CD82, BTG2, THBS2, EPRS1, APLF, ZSWIM9, PCDHB10, HYAL3, ZNF160, SRP14, DDX50, MORC4, LIF, TRANK1, ALKBH6, ATP2A2, FAXDC2, IFIT5, KCND1, ITPRIPL2, PLOD1, TNIP1, STAT3, ATP8B4, DIO2, RRAD, EGR2, BBS9, MPHOSPH10, RLF, PRICKLE1, TRIM21, MSRB3, CHD6, PDLIM1, TARS3, TSKU, DHRS3, ST3GAL1, ACLY, NABP1, CTSZ, MYO1E, NOX4, LRPAP1, CYB5R3, IRF9, DLG4, ATRN, CD44, TMOD1, BSG, EXT2, KCNH6, MYADM, SQOR, BLTP2, ERLEC1, MX1, ADCY9, ARRDC4, PREP, CCPG1, TCEAL4, ITGB5, KYNU, CYTH4, TRIM35, OS9, IMPACT, NFE2L3, STING1, GRIN3B, SEZ6L2, TDRD7, PPP1R3B, TP53INP1, RCN3, IFITM1, COL4A1, PRDX4, SIRPA, MYDGF, ACVRL1, CREB3, OAS1, RCN1, GOLGA1, THBS3, C2CD2, BMP4, PODN, MAP1A, CYB5D1, CHMP7, RBL2, SRSF5, CMPK2, PNPT1, CDKN2B, IFI44L, S1PR2, GJB2, ASTN2, KDM3A, CD4, TMEM131, GAS6, ZKSCAN1, SGCE, PRSS12, IFNAR1, NOTCH3, BIVM-ERCC5, HLA-B, F2R, NECAP1, LAP3, YEATS2, BTN2A1, RORA, IGFBP2, TMPPE, FBXO32, PRNP, IFI35, TCAF1, APLN, TMCC3, LRRC2, ZBTB4, SIAE, TTC13, AKAP9, CKAP4, IRAK2, MCEE, PLAA, H2BC6, CXCL3, ERP44, PIGT, LIPA, DHRS7, CLDN1, EIF5B, MANBA, CDCP1, TTLL1, ITGA11, KCNJ15, ADAM9, ANXA4, B2M, APLP2, PEDS1, KIAA1755, TSPAN9, RAB3D, ARL1, PDCD4, F2RL1, SEMA6D, MYD88, TNFRSF9, GRIP2, CLCN3, CSRNP2, GRIPAP1, IL6, KLF10, IFITM3, PARP9, VEGFC, ZBED6, POPDC1, GPR37, PLTP, GPCPD1, VAMP2, SLFN5, LOXL2, COL27A1, MT1X, GLB1, CTSA, DPP4, LPXN, CCL2, GSE1, SPOCK1, ZNF347, FBLN2, NAA80, EIF2AK2, SHISA5, AFMID, UACA, TSPAN2, ARHGEF25, SAMHD1, FANK1, COL6A1, PPIL4, BPGM, MAPK3, ST3GAL5, SMURF2, SLC45A1, FZD8, SMARCA1, PBXIP1, TBC1D8B, ZNF385A, TUT7, ITGBL1, PLCG1, PLBD2, PIK3IP1, GGT7, BTN2A2, VPS11, DYNC1LI2, ACE, GLCE, PLSCR1, ROBO1, CRISPLD2, TTC28, PML, CSNK1G1, GLT8D1, IL12A, SIL1, OAS2, SORBS1, ALG11, IBTK, HK1, H2BC12, GCC2, GINM1, EVC, STC1, ITGA5, USP15, NFKBIA, SRPX, HRH1, KDM5A, TNFSF15, SNX29, UFM1, CFH, GTPBP2, IL20RB, ATF7, UGGT2, GTF2B, P4HA2, SEPTIN8, CYB5D2, RPN2, MGAT5, PTPRU, LRRC17, BRD10, CAP1, SHFL, PTGIS, PDIA5, PXDN, PARP10, TIMP2, ETV7, SAA4, IGFBP5, ADAM12, DDX60L, ARRB1, CALU, STOM, DCBLD2, IGFBP3, GPR137B, GK5, VCL, RIT1, ATP9A, BIRC3, EGFR, SEC63, CES2, TM7SF3, TMOD2, RSAD2, SRPX2, AIDA, TM4SF18, WNT16, ENTPD7, DAB2IP, TNFSF18, KDM4B, LMBR1L, AHCYL1, ZNF217, GDNF, DNASE1L1, SLC2A10, LRP6, OPTN, LYST, CCDC81, COPB2, CHL1, CYP2S1, DTX3L, SULF2, DUSP4, LOC122526780, TRIM22, CEP126, KIF3B, LRRN3, TBX3, LUC7L3, GTF2H2C, SPDYA, PDE4B, SLC9A1, SLC39A11, FAT1, TENT5A, ATP10A, SHB, TRIM14, ITGAV, OASL, CPEB2, TMEM59, NSRP1, ZC3H11A, XIAP, H2BC21, MFGE8, MMP24OS, OSBP, PDK4, DCAF7, FAM13A, ZNF225, CSF2, BST2, CXCL10, H2AC11, FOXL2NB, RSU1, RAB43, SAA2, BCL2A1, ARFGEF1, AKR1B1, ERMP1, P3H4, BMP10, APOD, INMT, NEK6, CHGB, MEST, MASP1, ARHGAP31, SP100, KDM6B, ZNF791, NBR1, STON1-GTF2A1L, NDST2, SPATA18, POLR3D, GALNT5, TMEM156, RNF213, MYOCD, ANO10, FKBP14, BICC1, ZBTB21, ADAR, ARID4A, DKK2, VWA5A, ELF1, DMTF1, ZC3H12A, GDE1, KDELR3, RAD50, TMEM140, PRICKLE2, HPS3, C1QTNF7, PLXNB1, PRAF2, EIF2AK3, SEC14L2, STAT1, KIAA0232, POU2F2, PLEKHA6, RAB40B, LTBP2, MLLT11, JUP, RNF152, RALGDS, EXOC7, STAT2, H2AC6, SAMD9, DMD, PDXDC1, NFE2L1, CD9, ERC1, DHDDS, ERCC5, CDKN1A, CTNND1, MDM2, SULT1C4, LTBP3, SLC39A6, WNK1, BAZ2A, UTP14C, GDI1, ERGIC1, GGCX, TBC1D20, EHD4, CUL7, HERC5, BATF2, SMOC1, NAV3, CD46, DNAJC10, TNFSF10, EFEMP2, PDLIM4, NLGN2, ATP6V1A, CCDC194, CANX, HERC6, MOGS, STK35, GPR68, ZNF441, C1S, USP18, SLC39A14, POGLUT1, MAX, PLPPR2, TXNIP, CD47, TAC3, CCDC186, LCA5, PTCHD4, SEC31A, SRD5A3, BBOF1, ADAMTS8, RALGAPA1, LAMC1, KLHL5, ADGRE1, SLC11A2, GTPBP1, XAF1, ANXA5, PGM3, PSENEN, DUSP6, TM9SF2, NUCB1, IL32, MX2, ZFAND5, SUPT6H, MAN1B1, MBD5, SMG6, PRKAR1A, XYLT2, TTC3, IL13RA1, VEZT, IFITM2, GDF11, IDS, TM9SF4, MINAR1, PHF21A, EIF4G3, IGFBP7, EDEM2, MAML3, LAMB2, LAMC2, TGFBR2, VNN1, SEMA5A, SLC6A6, RHOU, IL1B, TRPC6, P4HB, CLDN16, GOLGA5, STIM1, ANTXR1, MCC, SYNE1, HSD17B6, BMP1, SERPING1, KLHL20, CLPTM1, TMEM132A, TFRC, SGIP1, FAM114A1, CFAP44, DDX60, FKBP9, CYP26B1, APP, SCUBE3, OSBPL2, RGCC, CXCL2, ISG20, RTP4, PTGS2, TGOLN2, ZDHHC5, SHANK2, ZNF561, CRYBG3, GOLGA4, TAGLN, TMEM245, CLSTN1, EXT1, TMEM181, LRIG1, P3H2, LTBP1, IFI30, RARRES1, ZNF841, MRGPRX3, GLP2R, SRP54, FIBIN, KIAA0408, MAN2B2, PDIA3, NAALADL2, COL6A2, ZBTB1, PLXNB2, PCNX2, PNISR, H2AC7, TOR1B, WNT5A, CORO2B, CELSR3, SVIL, RFTN1, EVC2, VAMP1, NKX3-1, LGALS3BP, SLMAP, TPCN1, MIMS2, RAPGEF1, NPAS2, INHBA, ITGB3, NAMPT, ARSA, SLC16A6, CLIP3, LDOC1, TBC1D15, SVEP1, OAS3, CHPF2, CPQ, CBR4, UBE2V1, ZBTB7B, CPD, ACP3, EPB41L5, CD68, HSP90B1, LAMA3, RSF1, EFCAB14, PIGS, CRABP2, AREG, SLC12A4, GBP4, FYCO1, HELZ2, NOL4L, C1QTNF1, MTSS1, TRIB1, MEF2D, AMPD3, ITFG1, OTUD5, RGMB, C1R, CXCL1, GSAP, GOSR1, TGDS, ANK1, NCSTN, SH3BP4, RIPOR3, JCAD, NRBP2, CXCL11, CA11, SAA2-SAA4, CTSB, COPA, CCR1, SERPIND1, KLF9, TXLNB, TMEM260, SETX, TMF1, RIGI, DDX42, ZNF589, BSDC1, SYNGR1, ICAM1, PCYOX1, MEOX1, GRN, NUMB, SLC7A2, SERPINB10, PIK3R1, RECK, HSPA5, CLASP1, ANKRD12, IL1A, PNMA2, ITGA1, SPG11, IFI6, CLCC1, ZNFX1, PDGFRL, STK38, L1CAM, TM9SF1, CCN4, RHBDF2, SNAP29, GBP5, GNPTAB, VCAN, C1orf54, ZNF146, CYBA, MCFD2, VPS37C, IFIT1, EPM2AIP1, PREPL, SKIC3, SSR1, REL, SHC3, ZBTB34, APOL2, SLC1A2, ARRDC2, SEL1L, ZNF761, GGT1, C14orf132, TIMM10B, RMDN1, SLC22A4, NKIRAS2, ZNF805, ERGIC3, SLC16A4, CHRNA1, LMF1, RABGAP1, CDC42EP3, ITGB1, PARP12, ELMO2, PPIC, IFIH1, PAMR1, CAMK1D, NADSYN1, PEDS1-UBE2V1, RAPGEF3, GMPR, ADAM19, EHF, PDPK1, WIPI1, CHCHD7, NFKBIZ, C1RL, ATG14, ITPR2, ACSL5, TRIM38, CYP3A7, COL4A5, PANX1, DCAF8, UBE2L6, SH3PXD2A, ASCC3, MYO10, RNF20, USO1, G3BP2, NOP9, CXCL8, ABCA2, ADAMTS12, CA12, BDKRB1, BLTP1, BCL2L2, ABLIM3, ARSG, SLC5A3, RAB3A, MFSD1, PCDHB9, GLIPR1, HLA-C, PARP14, BCOR, GOLM2, PAM, SPARC, IFI44, WFS1, MMP3, C6orf89, HSD17B2, TEK, MAP4K3, PLD3, MIA3, NEK9, COL5A1, MAP1B, TNS1, CTBS, BTRC, DHX58, PTPRA, NCOA7, TFPI2, FLT1, RASSF3, WLS, INTU, ITM2B, TRO, ADAMTS7, ZNF592, COG6, ANKH, TPBG, CNOT12, CTSS, ZCCHC2, FAM43A, ERV3-1, GDF15, SORCS2, PTPRJ, MRC2, SAMD8, SLC15A3, PCYT1A, CHD8, ZRSR2, GOLGA2, ELK3, CASTOR1, ENTPD4, NTM, UNC93B1, PTK7, GAA, SLCO2B1, SP110, CHN1, PLAT, PARD3B, ARHGAP22, CD81, GON4L, H3C6, IFT54, IP6K2, DNAAF9, BDKRB2, RDH10, CCL20, OXTR, COXFA4L3, CCDC82, DDOST, KCNJ2, DNAI3, FBN1, FILIP1L, MXD4, IFI16, SLC16A2, ZNF587, TMEM200A, BIVM, HGSNAT, EIF4E2, ADAM15, WFDC1, TGM2, LAMA4, SCARB1, F10, CADM1, ZNF462, PRRT3, DCAF5, BGN, GRIK2, PLD1, MAFB, ARRDC3, TMEM39A, CCND1, ABTB2, PAG1, MLKL, PCDHB8, PIBF1, PALMD, TGFBI, RAC2, SUSD6, C7, ENTPD5, FAM167A, C3, ZNF175, SGCD, ARCN1, COL4A2, GBP3, TMEM35A, IGDCC4, IFIT2, IFIT3, PDE4DIP, SIPA1L1, GAS7, CDC50A, SLA, SLC25A37, GREM1, DACT1, TIMP3, ALDH1L2, ISG15, EDEM3, ADGRB2, IGFBP4, BAZ2B, SCD, BMP2, RRBP1, KIAA0319L, ARID4B, RBPJ, MMP1, EPN2, EPSTI1, LRP10, CRELD1, LBH, CCDC191, YIPF3, DYRK1B, CNOT1, PLXNA3
Column: 41467_2025_56929_MOESM7_ESM.xlsx-Table_4_GO_term_of_C3-Unnamed_2

Genes (398): FKBP2, UBR1, GBP1, PROCR, AFF3, INTS6L, RUNX3, ZZEF1, HYOU1, PHF12, PDE8A, GBP2, SH3KBP1, TRIP11, ARSD, ATXN7L1, NES, MYCBP2, IQSEC2, ZNF526, SFR1, RSRP1, EHBP1L1, HERC1, TIMP1, NID1, TMED10, GRK5, CTR9, PRCP, TRIM34, CTSK, GANC, COL4A6, KRT15, TMEM63A, SMPDL3A, MLH3, POGLUT2, TUBA1A, CNN1, MMP19, RGS2, P2RX6, TMEM94, MAP3K5, MXRA5, ANKHD1, NUCB2, NCKAP5, CAMK2N1, LMLN, FBH1, MOXD1, BCORL1, TRPA1, SSC5D, DNAJC13, IQCK, ANKFY1, PSME2, ST7L, TRPV2, THY1, EMILIN1, MAST4, LMOD1, TRIB2, PHLDB1, VCAM1, PIEZO2, IFNAR2-IL10RB, TP53I11, SLC43A3, MAGED2, ZMIZ2, DMXL2, SMPD1, KLHL38, ADGRA2, CD69, FKBP7, DCP1B, MMP14, CNTNAP1, ZNF664, IL10RB, SF3B1, IFT74, MGAT1, APOL3, XPC, POFUT1, ADAM23, ANKHD1-EIF4EBP3, ADPGK, USP48, LEO1, RALBP1, MAPK11, SQLE, FBLIM1, SLC35B3, PRMT2, UBFD1, ATM, TAOK3, MAPKBP1, SEC24D, LAMB1, DYNC1LI1, OAF, SMURF1, CIRSR, EPHB2, MBTPS2, SLC20A1, PIM2, KCNRG, LRRK1, MCL1, TNFAIP2, PRSS23, ZMYND8, SEPTIN2, THSD4, SEPTIN6, MMP2, CASP7, BTN3A3, CMKLR1, ANGPTL2, SS18, GALNT6, RARA, NR4A2, LAYN, TRIM5, KMT2C, ANO1, CYB561, ANO4, MOB3C, ANPEP, SNX7, PDIA6, TMEM214, EMC1, PPIB, GALNT2, LOC114841035, USP20, S1PR3, GLG1, BCR, KDM2A, ATP7A, LXN, GNL2, LRRC15, SCN2A, P3R3URF-PIK3R3, CD109, SNX19, TNPO2, CLMP, CFDP1, ZNF521, AP3B1, SDF4, CSF1, RANBP2, LARGE1, CAPZB, SH3PXD2B, ECE1, MYL6B, GABBR2, NFKB1, TANK, GDI2, TRIM56, APMAP, SEC16B, CLEC2B, PCYOX1L, EP300, BTN3A1, APOL1, IL4R, LPIN2, VEPH1, COL1A2, PLAU, GTF2I, KRT7, ZC3HAV1, GPAT4, APOL6, ARL10, NBPF3, ETS2, ERAP2, MSN, RBPMS, DIRAS3, SMAD3, LMAN2, PGAM1, PTX3, SGSM2, IL1R1, ROBO2, MAP3K12, ZBTB20, DUSP10, C1GALT1C1, FRMD4A, LAMP1, UBA7, KCNN2, CEP104, PNN, POSTN, MICAL2, PTGS1, TPP1, TAPBPL, COL5A2, ZNF516, ATRX, TOR1AIP1, ALAD, HDLBP, MYSM1, PDE4A, GANAB, IQGAP1, USP42, ACTA2, SHC4, RBM25, GRK3, JAK1, MLEC, MOB3A, TENM1, MYL9, BCAS3, PIK3R3, FOXQ1, CALR, RNF114, DOCK6, SHC1, RPN1, NPTN, ZC3H12C, EHD3, MT2A, CLEC11A, PDK2, HIP1, TPST1, TRABD2A, SCARB2, IRF1, DNAH5, PSME1, GMPPA, FAM234A, CEP290, TAF1, NUAK2, SEC61A1, KIAA1217, TLR3, BTN3A2, NRP2, DGLUCY, CD99L2, COL24A1, PLEKHA4, B3GALNT2, RECQL, TMEM117, NPHP3, ADAMTS2, PRRC2C, RTF1, LHFPL6, NEXN, DENND2B, MBTPS1, MAGED1, FTO, CIRBP, GPATCH8, ZNF449, RGP1, MEX3A, COL6A3, VPS13B, JAG1, SLC35B2, UPF3A, GBF1, PTPRE, SGCB, ACTG2, TNC, LSS, ZNF417, CNOT4, TNS3, WWTR1, TBC1D16, ST3GAL2, P3H1, PTPRS, PARP4, ERAP1, GSTA4, ACTR3, CETN2, NDP, MFSD11, PPP2R3C, TECPR2, SLC38A10, DAG1, SUSD1, IARS1, NXN, ZBTB35, BPTF, STEAP3, ZC3H13, PRKD3, CDC42BPB, CCDC68, PLXNA1, BTAF1, TMEM87B, MPHOSPH8, ZNF365, COL12A1, DNAJB11, RPGRIP1L, PIP5K1C, FGF7, MAP4K4, MAGT1, FMNL3, MFAP4, KMT2E, PCDHB16, IKZF2, B4GAT1, NEO1, MEGF8, ZFYVE16, ITCH, JUNB, TXNDC15, ATP8B2, ZNG1B, TP53BP1, TMTC1, STT3A, OPA3, ANXA6, SOX9, ZEB1, ABCC4, EIF3C, TAOK2, PRKACA, WARS1, SP140L, NALF1, ZSWIM8, VIRMA, EML1, H6PD, ITGA2, ZNF436, RDH11, STAT6, GALNT11, SUFU, CAMKK2, AGRN, KCNMA1, CUX1, DNER, ASH1L, GALNT10
Column: 41467_2025_56929_MOESM7_ESM.xlsx-Table_4_GO_term_of_C3-Unnamed_3

Genes (562): TGFB2, RIMS1, PICK1, PACC1, GLTP, USP32, HAPLN3, STX6, DNAJC6, FUCA1, BHLHE41, HEATR5A, GABARAPL2, NATD1, CLDN12, F2RL2, TMEM178A, F11R, SLC35A3, PRKCE, FBXL2, NIPA1, STK4, CHMP2B, LTA4H, OLR1, TAB3, AKAP12, NMNAT2, FBN2, BTBD10, FYN, TRAPPC3, SLC35A1, LYSMD3, ATP7B, DHCR7, ATP6V0A1, GPR180, PAQR7, CSF2RB, ANKRD1, ATP6V1E1, MARCHF4, LIMCH1, VSIR, TACC1, SC5D, IGIP, LIMA1, COL8A1, ADAMTS1, HSDL1, SNAPC1, ANTXR2, CHIC2, DAGLB, RAD54L2, TM2D2, SH3BP5L, DNAJC5, ENKUR, FMN1, DAW1, SLC7A5, SCN8A, BNIP3L, CYSTM1, ELL2, RNF169, PTGES, KCNU1, EIF2S3, SDC4, CDA, PALM2AKAP2, GTPBP4, ANKRD37, CLIC4, AMIGO1, ECM1, DIPK2A, TRPC4, RASA2, SLC2A3, ANGPTL4, UPK1B, ATP6V1C1, CD59, FRMD6, LOX, C1orf198, PYGL, YPEL5, ALG2, DNAJB6, SERINC2, KLHL7, KIRREL3, MAP1LC3B, STXBP6, INSIG2, RIC1, RPRD1A, BLCAP, FAM107B, ZFYVE27, KCTD4, MIEF2, RNF10, TLCD3A, VGLL3, AFF1, VDR, OR51M1, GATAD1, SLC25A23, CYLD, STYK1, TSPAN13, FAM3C, BAIAP2L1, EXTL1, INHBE, RUSC2, IFT20, MIMS1, SCD5, ADAMTS15, EIF2S2, ZNF804A, NPR3, ADA, CDK18, LOXL4, ARHGAP29, MARCHF5, RNF6, ARHGAP5, FOXN3, SLC16A1, PLEKHA1, PPP2R2A, BMPER, FBXO9, OLFM2, ZNF699, TOR1AIP2, ALPK2, KCNK6, ZNF582, TUFT1, DNAJB9, FADS3, SLC20A2, STK17A, ANKZF1, FAM8A1, CASP3, SEL1L3, CCDC80, TNFRSF10D, ARHGAP30, TRIM55, ERBIN, REEP2, RAP1GAP2, GCKR, REEP3, SPIRE1, CAMLG, GARS1, KCTD11, IL11, USP38, TNFSF4, STAU2, SRGN, HCLS1, ADAM21, MAP6, P2RX5, JAM2, SYNGR2, GSG1, VLDLR, PITPNM3, EFEMP1, KLHL28, SLC6A8, RNF167, ETS1, CMIP, CCN1, DGKA, RIOK3, DTX4, FOSL2, RCAN1, CREG1, UBAP1, SEMA3C, TRIM23, ASS1, ERCC6, SLC38A1, UCHL1, ZRANB2, PCNX4, SEC14L1, RAD23B, TMEM225B, BDNF, MOK, CD55, LIG4, AMFR, URB1, FGF9, METTL22, CPA4, CYFIP2, IRS2, CMPK1, NKIRAS1, NEK11, WASF3, ORAI3, NOG, WWC2, RNF150, PARD3, HAS2, ZNF470, FRMPD4, SLAMF7, DRAM2, AOPEP, CTTNBP2NL, EIF3H, TCAF2, C5orf46, CXCR4, CDV3, PSG6, PPME1, ATP13A3, STX3, ZNF106, ARF4, TTC1, FXR2, MT3, PPFIBP2, YBX3, KCTD16, BNIP3, COBLL1, CEACAM19, RAPH1, FNBP1L, SGMS2, MPZL3, RHOB, FCHSD1, ELMOD1, PLCB4, SERPINB7, RNF144B, HHAT, HSD17B12, TUSC2, EDIL3, LIMS1, HIPK3, EEF1A2, MRS2, MARCHF6, HEG1, SYAP1, SNTB1, LLPH, ITPR1, WDR43, CDKN2A, PROS1, SERPINE1, DUSP1, VPS53, RGS9, HSPB8, SLC50A1, CEMIP2, SLC31A1, NDFIP2, GALNT15, RNF41, DNAJC25, NRG1, CD36, DORIP1, CADM4, WBP1L, SETD7, ALS2, KIF1B, RASSF2, LMCD1, GALNT3, GPR176, DCUN1D3, SERPINI1, WWC1, PADI1, CNST, AKIRIN1, EDN1, C3orf52, AK4, YKT6, PRKAA2, BCL6, SNAP23, PLAGL1, SERPINA9, FAM174A, GOLGA7, PICALM, LCE2A, HCCS, HPS5, RFPL4AL1, AMOTL2, ATAD1, SGTB, STX7, NF2, GFRA1, CITED2, GAB2, FHL2, HOXB5, HTRA1, ADAMTS16, DRAM1, MAP2K1, TVP23B, ZNF219, CXADR, SAMD4A, WBP2, UBASH3B, CYP2U1, LYSMD1, UBL3, ZFHX2, PORCN, SLC30A7, ZNF708, INPPL1, RFPL4A, STAT4, MAP3K20, SIK1, STARD4, STRIP1, FGF2, GCH1, ULBP2, GLRX, ABL2, SPRY1, AOC2, CDK6, CFAP251, PTPRQ, TAF13, PDE1C, TNNT1, KDSR, PROSER2, SH3BP5, DNAJB4, SCAMP1, ZNF562, PLEKHB2, PLOD2, CHPF, SENP2, MTMR9, BACH1, RAB11FIP5, LUM, BAMBI, AIG1, PSD3, NGLY1, MYEF2, CDH13, PSG2, SLC2A13, FLNB, FSTL3, PIP4K2C, MNMIP1, INKA2, GPR155, VTA1, CCDC9B, SSR3, CYB5R1, DDAH1, ZNF468, EPS8L2, PPP1R13L, TSC22D3, PJA2, ACBD3, LRRC1, ITGA6, ARPP19, FAS, CDH10, MPP2, BCAP31, CHMP1B, ENO2, RBM24, KCNG1, NECTIN4, MSMO1, C6orf132, HBEGF, PVR, PINK1, PLK2, SERP1, TTPAL, TMOD3, NUAK1, ERRFI1, TAF7, SYT16, RNF185, TRPM2, ZBTB44, CMKLR2, TOMM20, CTPS1, CREB5, GADD45A, RAB6B, LZTS3, TMCC1, PSG5, KISS1, NXF3, PPP3CC, XIRP1, NEDD4L, ERO1A, SEMA7A, TGFBR1, GOLT1B, SLC25A36, EPB41, SLC25A4, HDAC9, ARHGEF2, GABARAPL1, CCSER2, SGK1, HIF1AN, ATP6V0A4, KPNA4, NPAS1, OPHN1, TP53BP2, UBE2J1, APH1B, MET, LIPH, PRPS1, FBXO2, PEA15, C9, CERS2, SLC22A23, RAB11A, SAT1, VDAC2, RALA, ZDBF2, AFAP1, DUSP5, SRPRB, INHBB, RIMKLB, TMED4, ATP13A2, ALS2CL, LGR4, PSG4, UNC119, CERS5, MOB1B, ZPR1, ETV5, KRT34, ADRB2, DCAF10, DAB2, HERPUD1, MAFK, HK2, EPS15, TMEM45A, SLC31A2, MAMDC2, ADAMTSL4, UAP1, CDYL, KLF5, CNOT8, UBE2F, B4GALT4, TNFAIP1, CACNA2D3, TEX2, SYNPO2, NDST1, GJA5, INSYN2B, RRAGC, AOX1, UGCG, DLG1, TMEM139, SLC35F2, BLTP3A, PTH1R, ENC1, FOLR3, RAB30, MYOZ2, TBC1D2, PTGFR, ANXA8, MYO6, RTN4, BCL2L1, SLC15A4, PLCXD2, ALAS1, CHRNB1, FIG4, GPRC5A, HECW2, KAZN, SLC2A1, PGRMC1, RAB3B
Column: 41467_2025_56929_MOESM7_ESM.xlsx-Table_4_GO_term_of_C3-Unnamed_4

Genes (534): WASF2, CDC42BPG, CARMIL1, FGD6, TF, ABL1, FGD2, MYH11, RALA, F11R, FARP2, POTEE, MYOM2, SHC1, ITGB5, IQGAP2, AMOT, NF1, CALD1, SMTNL2, SHROOM2, MYL2, ARHGEF10L, ACTC1, RHOA, RAC3, PDPK1, SPTAN1, SHTN1, AQP1, PIP5K1A, GAS7, NAA80, MKLN1, PLEC, SPIRE1, FGF10, CFL2, LCP1, WASHC5, DOCK2, PDLIM3, PAK1, PDCD6IP, FHL3, ARHGEF2, ENAH, INPPL1, TAOK2, TPM2, DNAJB6, SRF, MICALL2, AMOTL2, PTPN1, ARPC2, ACTL9, SYDE1, MYO1H, PFN1, SH3BP1, ARHGAP25, RTKN, INF2, PTK2B, CARMIL2, PDLIM2, NPHS2, SPTBN5, PDCD10, AIF1L, ATP2C1, MYO1A, FMNL2, ARHGAP6, RAP1GDS1, MYH3, ADD1, CPNE6, SDCBP, FLNA, KLHL1, ARHGAP17, WASF1, RAN, PFN3, BCL2, VASP, EEF2K, CSRP2, TNNT3, ACTBL2, RHOD, MYO5B, PAWR, FOXJ1, CFL1, BRK1, SHROOM1, RAB13, RHOJ, GAS2L2, FGF7, CDC42, LIMA1, SWAP70, ARHGEF18, CORO7, ALKBH4, EHD2, FLNB, MYLK3, CLDN3, IQGAP1, MARCKSL1, SRC, FARP1, LIMCH1, HMCN1, TRPM7, GAS2, RHOH, CORO2B, SPECC1L, SHROOM4, SORBS1, PRKAR1A, BCR, JAK2, SPTBN4, SETD3, FSCN1, FHDC1, SHROOM3, ANXA1, TRPV4, ITPKA, LMOD3, MYH6, ACTN2, VIL1, FAM171A1, EVL, ARPC4-TTLL3, LIMK1, PLEK, ANKRD1, JMY, FAM107A, PARVB, NEB, BCL6, CASQ1, KIT, MARCKS, TMOD3, RND1, SH3KBP1, HSP90B1, PARVA, MYO1G, CAPG, TMSB15A, ARHGAP26, PDXP, MYH9, PFN2, IQSEC3, POTEF, EFS, ARHGEF17, FMN1, PHACTR4, DAAM1, CORO1B, AGAP2, SPTB, PCDH15, EMP2, RACGAP1, WAS, ABI1, ESPN, DLG1, FAT1, BRAF, HIP1R, OPHN1, PDGFRA, SH2B2, PHACTR2, EPB41L1, ACTR2, ANG, NISCH, SMTNL1, PPARGC1B, USH1C, WASL, ARFIP2, DBNL, MYO19, CAPZA3, ARHGEF11, ADD2, FRMD3, PACSIN2, KRAS, CXADR, DSTN, PDLIM4, EPB41L4B, IQSEC2, THSD7A, BCAR1, SPTA1, FRMPD4, FGD4, TWF2, TNFAIP1, POTEI, ITGB1, BIN3, MYO1C, CDC42BPB, ELN, CLDN19, SCIN, NUAK2, TLE6, FLII, CTTN, TNIK, CASS4, CYTH2, EPB41L5, NCKAP1L, PLS3, WASHC3, CAPZA1, CDC42BPA, PPP1R9B, TMSB4Y, TNNT1, DTNBP1, SRCIN1, MYO7B, WIPF1, SVIL, MYOZ1, PACSIN1, MYH7, FMN2, MICAL3, MAD2L2, RICTOR, BAIAP2L2, MYO5C, NEBL, MICAL2, FHOD3, CDC42EP2, PSTPIP2, ACTN1, PDLIM1, TTC17, TNXB, ACTL8, NPHP1, SSH1, LMOD2, ELMO2, FHOD1, CAP2, CAPZB, RAP2A, KBTBD13, KRT19, ARHGEF10, NKX2-5, GAS2L1, INPP5K, DAAM2, TRIM27, ACTR3, PRKCI, NOS1AP, ABI2, NRAP, OBSL1, ATXN3, TMOD2, INSRR, EPB41L2, OOEP, GAB1, SIPA1L1, SMTN, COBL, ADRA2A, ESPNL, ARHGAP12, PLEK2, AKAP11, PREX1, MTSS1, MINK1, RFLNB, TCAP, CSRP3, FGD3, STRIP1, MYO1F, AVIL, ARRB1, SSH2, S1PR2, ACTN3, CORO6, MYO18A, VILL, PGM5, MYO1B, RHOBTB2, IQGAP3, FRMD5, SPIRE2, ROCK2, HIP1, FSCN2, FGD1, GRB2, MYH10, TMOD1, GPR65, TRIM32, EZR, SYNPO2L, TJP1, PSTPIP1, RAC2, MRTFA, ACTG1, NCKAP1, RND3, RHOQ, ASB2, LMOD1, SPECC1, AMOTL1, MYO5A, FGD5, MNMIP1, LLGL2, ARPC1B, DIAPH2, MYOZ2, MICAL1, ALDOA, BRSK2, ACTN4, RHOU, GHRL, DBN1, TNNT2, ANTXR1, TAGLN3, IKBKB, SPTBN1, EPS8, LLGL1, MYO1D, ARPC3, DIAPH1, MRAS, CSRP1, MEF2A, ARPC1A, PRKG1, LIMD2, CLRN1, MAGEL2, MYO15A, MYL9, PLA2G1B, ARHGEF5, TRIP10, KRT8, POF1B, AUTS2, TMSB4X, DLC1, TESK2, CAPN3, SAMD14, PIP5K1C, TLN1, ARPC4, PDLIM5, EPB41L4A, CAP1, PAFAH1B1, VPS4A, MYO6, STARD13, RUFY3, PALLD, OBSCN, TESK1, PDGFRB, CLN3, CRK, ELMO1, CUL3, EPB41L3, MSRB1, ROCK1, NCK1, LDB3, CNN3, POTEJ, RHOBTB1, ANLN, BAIAP2, THSD7B, PDLIM7, CORO1C, NOSTRIN, PIK3CA, DPYSL3, GAS2L3, ACTB, ERMN, PROX1, BAIAP2L1, STARD8, TPM4, TNF, CORO1A, IQSEC1, TMOD4, CALR, WIPF3, WASF3, TBCK, SSH3, ARF6, PHACTR3, TTN, ADPRHL1, CFLAR, CD2AP, PDCL3, KLHL41, KHDC3L, SIX4, MYO1E, CNN1, TPM1, MYO7A, MYH14, PTK7, FLNC, S1PR1, TWF1, TYROBP, FMNL1, PLS1, GSN, NPHP4, CDK5, CCL11, NRP1, RAC1, PHACTR1, MCU, PARVG, NLRP5, TMSB10, PDGFA, KANK1, EPB41, ELMO3, WASHC1, TMSB15B, AIF1, MYPN, WHAMM, NEDD9, CAV3, FSCN3, SPTBN2, ACTA1, NCK2, ARPC5L, TAGLN2, FMNL3, ARAP1, CAPN10, ARHGAP35, CAPZA2, XIRP1, KLHL17, FER, PPP1R9A, ARPC5, RHOG, MSRB2, BMP10, CNN2, ZYX, NF2, TPM3, SPATC1L, RHOV, RHOF, ZBED3, GDPD2, RFLNA, KCTD13, GHSR, KPTN, CGNL1, LIMK2, DIAPH3, TRIOBP, XIRP2, PRICKLE4, CATIP, DMTN, CAVIN3, CXCL1, WDR1, PDE4DIP
Column: 41467_2025_56929_MOESM8_ESM.xlsx-Table_5_Gene_sets_for_GSEA-Supplementary_Data_5_Gene_sets_used_for_candidate_selection_and_GSEA_analysis

Genes (53): FSCN1, BIRC5, PDLIM2, FGF2, CRIM1, SHCBP1, NDRG1, TK1, MDFIC, TGFB2, PHGDH, PMP22, EMP2, ITGB5, CCN2, ITGB2, GAS6, SGK1, FSTL1, THBS1, ECT2, HMMR, CDC20, CENPF, TGM2, DAB2, ANKRD1, COL4A3, DUSP1, AXL, ETV5, AGFG2, STMN1, FLNA, SLIT2, DLC1, DUT, GGH, TOP2A, DDAH1, SERPINE1, GADD45B, SH2D4A, HEXB, ASAP1, TNS1, CCN1, CDKN2C, AMOTL2, GLS, TNNT2, SCHIP1, TSPAN3
Column: 41467_2025_56929_MOESM8_ESM.xlsx-Table_5_Gene_sets_for_GSEA-Unnamed_1

Genes (57): TGFB2, PMP22, EMP2, DUT, TOP2A, ECT2, DUSP1, HEXB, CAVIN2, PHGDH, TGM2, CCN1, CDKN2C, BICC1, GGH, ETV5, DDAH1, TNS1, CRIM1, STMN1, ITGB5, FLNA, TNNT2, SERPINE1, AMOTL2, GAS6, ITGB2, GADD45B, FSTL1, SCHIP1, FGF2, BIRC5, PDLIM2, THBS1, MDFIC, FSCN1, LHFPL6, TSPAN3, COL4A3, DAB2, SH2D4A, ASAP1, AXL, SGK1, TK1, AGFG2, HMMR, MARCKS, CCN2, CENPF, SHCBP1, DLC1, CDC20, ANKRD1, GLS, NDRG1, SLIT2
Column: 41467_2025_56929_MOESM8_ESM.xlsx-Table_5_Gene_sets_for_GSEA-Unnamed_2

Genes (14): IL6, CXCL8, CXCL2, CDKN1A, SYNE2, BTRC, GAPDH, YAP1, FBXW7, RHOU, CDKN2A, IL1B, IL1A, CXCL1
Column: 41467_2025_56929_MOESM9_ESM.xlsx-Table_6_Primers-Supplementary_Data_6_Primers_used_for_RT-qPCR_and_ChIP-qPCR

Genes (9): TMOD1, PTK7, SVIL, ITGB1, ITGB5, ARRB1, GAS7, PDLIM1, RHOU
Column: 41467_2025_56929_MOESM12_ESM.xlsx-Fig_3a-GO_term

Paper: PMC11833096
